Gene lists read by software from the paper's tables and supplementary files (Rummagene). Names were converted to human gene symbols, whatever the organism studied; row order is not kept.

Genes (1968): SLC7A10, SSC5D, TERT, TBX6, DNA2, EPHA7, CEP250, H2AZ2, RAB6C, PAPPA2, ADA2, TAF13, H3C8, EMD, DRD1, NIPA1, WIZ, CASP10, MUC1, SCN1B, CIRBP, GCLC, DYNLT4, APOA1, PIGT, CDH4, TMEM33, TNFRSF1A, ARHGDIA, KRTAP20-3, STK38, CASP2, H2AZ1, IL4, ARRDC3, H3C4, HSP90AA1, FTSJ3, OR52M1, CRYAA, ZFYVE9, PPP3CB, BCAP31, IFNA21, TIRAP, RUNDC3A, POU4F2, LOXL2, USB1, PRKCA, DVL3, ITGB6, DUSP1, SPTBN1, PHKA2, GUCY1A2, GJA1, JAM2, KCNK1, ATOH8, GRIK5, PROX1, IRAK1, DNM3, BRD7, AMH, DISP3, OSBPL8, RRS1, NDUFB1, RAF1, AP1S1, MMS19, CHD8, HBD, DNAJB9, PPP2CA, NKX2-1, PDGFB, DHRS3, PFKFB2, MICALL2, SUMO1, LHX2, GAL3ST2, RPL37A, PAQR5, STAR, RPSA, BCL10, KCNC2, FKBP15, BBS4, ALG5, NR6A1, MAPK9, DLC1, NRXN3, COL6A5, VAMP7, TRPC4, CDCA5, NDUFA13, APLP1, XRN2, CDC6, WTAP, TATDN2, NPHS2, NDUFA7, CDC42EP2, HSD17B12, SUPT4H1, DAXX, PIK3R2, APOC2, PIK3CA, ASCL1, SSTR2, MEIG1, VTN, NLRP2B, FABP1, NUDT9, POF1B, GLRA3, VAMP8, CDC50A, RHBDD3, PGAP2, ADAM17, ATP9A, YWHAG, EEF1G, TTK, ALDH3B2, LIG3, C2CD2L, XBP1, STARD10, KIF5B, ST6GALNAC6, RPS6, DLG4, DNTTIP1, HAGH, NRG1, BHLHE40, RPL32, UNC119, TSSK2, UCN, ACOT8, RHBDF2, CYLC1, GNAI1, MTOR, FGR, NEK2, GLI3, EYA1, CTC1, UPF2, ATP1A1, S100A12, TAS2R13, ALDH5A1, BIRC5, COX7C, H2BC21, GABRA2, GLRA2, ARID1A, S100A13, OR5P2, HLA-DRB1, TUSC3, SARM1, ZNF488, POLR3B, SSH1, XRCC2, CASP8, CHD4, AIMP1, STING1, EPHB1, RUFY3, SEPHS2, RAB1A, HTR3B, RHAG, F11, TSC2, ATP6V1B1, SLC7A4, KDM6A, KANSL3, MEPCE, GPR27, PSMD7, ADK, HES5, FURIN, ATP1B3, TSG101, CCR5, RPS25, PSMB6, PICALM, ANG, PSAPL1, SCRIB, CCL24, GSTM3, CHMP4C, GGT1, PLCG2, CD3E, CUX1, SPTBN4, HIBADH, CCND2, PSMD11, ANKRA2, VDR, SYT8, KCNAB2, PPARGC1A, HAND2, PDGFRA, TRMU, KCNJ9, CTDP1, AHCY, PLD6, ATP6V0C, GABRE, NAPG, STRA6, BAIAP2, MAPK3, IFT54, CAMK2A, SEC23IP, IFNA17, FBLIM1, TIGIT, NUP50, RCOR2, TRIM56, ITGB5, HHATL, GOSR2, SERINC4, ANKRD17, PLA1A, CXCL8, SEMA5A, FXYD2, CCL4L2, MAP3K5, ARRB1, CSNK2A1, NDUFS5, RNF112, UBE2G1, FOS, KAT7, CHAF1A, UQCC2, MAP2K7, RAB11FIP2, AGO2, CXCL2, BABAM1, NLGN3, TLX1, RPS12, NDUFS3, MTNR1A, NAB1, FZD5, PTPRO, SPRTN, PDGFRB, NCAPD3, ATP6AP1, ASAH2, TUFT1, RAD50, SLC35B2, MOV10, ARF4, TYMS, FSHR, WWTR1, FSCN2, TINF2, PES1, COMMD1, ANAPC11, ING5, GPR52, CCT5, GYPA, OR9A2, POMT2, CDC20, SMG5, MAVS, ZRSR2, CENPA, ATP2B4, CCND1, ARHGAP15, TNFRSF19, MPV17L, PSPC1, SMAD6, SLC28A1, UTS2, DYRK2, FXYD4, MSTO1, ANXA5, YWHAE, WDR48, CDK4, BTBD9, VEGFA, RB1CC1, PLPP4, TCN1, NPPC, C2CD4D, HAUS4, OXT, JUN, TGFB1, STX6, NOTCH3, ACHE, SCN7A, PRKN, HSD17B13, RPS7, DVL2, HLA-DQB2, MCOLN2, NT5C, GLYCTK, SDC1, SLC17A5, SMPD3, RPL24, GPR119, POLR2H, TAF11, PPP2CB, KLF15, KPNB1, SH3PXD2B, MAJIN, C3AR1, CDT1, GMPPA, CNOT1, SRD5A3, DCHS1, CPA5, DECR1, EPO, GNG2, BCL11B, NOS1, CNR2, UBA52, CYB5A, PPARG, SPTSSA, IL16, GPC3, PPP3CA, USP10, SHARPIN, ASCC1, APAF1, RPL28, COX8A, SCARB1, MEN1, MVD, ATP4A, VIP, MAP10, ACTN4, PF4, RIMS3, CSGALNACT2, SHB, LMOD3, TBC1D7, MED1, EZR, LYN, MDFIC, DDX3X, SASH3, DRD5, FOXI1, VPS4B, QSOX1, PLAUR, TMEM109, SMAD3, RB1, TRIAP1, NEUROG1, HINT2, IFIT5, TBC1D14, STOM, KCNK18, CATSPER4, KIR2DS3, VGF, LIN28A, ATG5, PSRC1, TRIO, CRK, TOX2, COA6, TLR4, SEMA3A, CP, LDLRAD4, TRAF6, SLC25A28, CX3CL1, BRAF, INHBA, PACS2, KIF2A, ARHGAP26, NCKAP1L, CD40, SMAD9, NRARP, NOX4, PGM1, DYNLL1, CALM1, PHB2, DISC1, SAG, SYT5, UBE2B, FOXM1, KIF11, RPH3AL, HNRNPK, CITED1, PARK7, MYB, PSMG1, BCR, TEK, PTGS2, ALDH18A1, EIF2B5, CCKAR, FLOT1, CHMP4A, FABP3, BTK, SNW1, ADAR, LPAR1, YAP1, NPPB, PIK3R3, P3H1, SREBF1, RPL23, GALC, HLA-G, AMBN, MGST1, FOXP3, LCK, ARAP2, KCNH3, ATP2B1, SFMBT1, USH1G, TRAF2, DHFR, PPP1CC, TBC1D3B, MFNG, NAA30, FOXC2, RAB3GAP1, NUCLEOLIN, DDX5, CHST2, MTMR3, LCMT1, SCN4A, SLC8B1, SLC11A2, RPL7A, H3C7, DCC, B3GAT2, DSCAM, SEMA6D, BMP6, PTK2, CDC26, VANGL2, ZP4, CUL7, SDCBP, ATP5F1D, OPRL1, KCTD17, FZD8, COX19, CCL20, GAPDHS, BARD1, CAV3, NRP2, NEK5, KCNE2, HMGB1, NUP153, INPP5F, POLR2D, ASB2, OR8B4, TBC1D13, PDE5A, RERG, TOP2A, ATP2A1, TIAM1, SRRT, TADA2A, ENTPD3, AKAP5, USPL1, PLPP2, DUSP10, CDK5R1, RAB17, USP18, MDH1, PSMD10, ATP7A, CHRNB4, GNAQ, DENND5A, MYO19, GDNF, F3, MSTN, H4C15, KCNIP2, SPN, RPL4, ALDH7A1, AMELX, SLC35D2, RBPJ, OPN1MW, CD69, UBA7, ZNF277, ARF6, CAMK2B, GORASP1, IL6ST, KRTAP4-8, LDLR, GLS2, NRG3, GNG4, TUBA3D, PSMC5, EDNRA, CLEC4G, RAD21, CRNKL1, SHMT1, MGAT4A, PAF1, FOXL1, TP63, CSNK2A2, APOE, PLCB1, CCL5, DCD, KAT2A, RELB, PDIA4, ATP6V1E1, NRP1, ETS1, NGF, CDK1, SDHC, USP46, TAF4, BFSP2, THBS3, NR1H3, MRPS18A, ANKIB1, RANGAP1, PTPN1, NUDT11, HFE, KIF14, L2HGDH, CLDN10, KCNQ1, CELSR3, APOC1, MED31, IRS2, DNM1, PCSK9, LMAN1, NPM1, GRIA1, GLRX3, OPRM1, EP300, RAB9B, VAPB, GNGT2, SLC9A8, PTN, FABP12, PTGS1, SLC24A1, ROBO2, SCP2, TRDN, PTH1R, G6PC1, OPRPN, SOX3, WFDC5, TANK, GBGT1, ADARB1, SPEN, RHOT1, HDAC2, SIX4, KCNMA1, BABAM2, SLC35A2, MED12, COX6A1, KLK5, NLRP3, SRGAP2C, VPS37C, SERPINE1, CDKN2A, DNAH6, NME1, HOXD8, PLA2G6, GHSR, SERINC3, MDM2, SIRT2, APOA5, SHROOM4, TNFSF18, MAN1A2, PRKCQ, GUF1, EDA, UQCRC1, FOXC1, SOCS1, AJAP1, LAMA2, BTRC, MYO15A, SNAPC5, AP2S1, COX4I2, TELO2, SGK1, CDC42, GNAI3, HTRA4, TBC1D5, C8A, NPC2, VLDLR, NR4A2, AXIN2, OTOG, CD2, SNX3, LRP6, COL10A1, CACNA1G, EFHC1, EPX, ZP2, PSEN1, DMD, LETM1, TPT1, ARAP3, CHD1, CAMK2G, EPS15, TRPV2, CTNNB1, ASPH, EPC1, BCL11A, FAM20C, GPR132, TXNL4B, CLCNKA, GRIN2C, PRICKLE1, CNOT3, FOXJ1, GAS2L1, EGFR, VPS13C, GDF6, ASPN, CLN5, AGTR1, C6orf89, GZMB, PRKAA1, OXTR, LMX1A, TGM2, CRHR2, RRAGB, KNSTRN, UGT2B11, GNAS, ADORA2B, IRF6, TRPM4, FGFBP2, TPP1, FGA, PPIL1, KRAS, LRRTM3, TMEM163, TFDP2, EGR1, BTC, KNG1, GBP5, FGG, HSPD1, NHERF2, IFNA1, STIL, SYTL4, FNIP1, SCAMP5, FLRT1, APOM, SLC35B3, GREM1, ACADSB, SKAP1, SLC26A6, BAK1, NMD3, MSH2, ZWILCH, GDF1, ERN1, LAT2, CDH5, PSMD13, NDRG2, IQGAP1, OPRD1, MRM2, HUS1B, NPHP4, GOLPH3L, HNRNPF, GUSB, PAK1, BCAP29, ACSL6, CLEC6A, BRCA2, MEIS1, RNF31, LIF, SLC35A3, SCYL1, HTR6, TPR, TBC1D10B, SNX21, IL4R, MRI1, BMP4, DOCK8, GINS2, TNMD, GALR2, BRCA1, RPS6KA5, SOX9, P2RY11, ALOX15, CATSPERD, PMEPA1, ANKRD1, PDK4, POLD2, REL, AFP, DARS2, CTU2, ARHGEF2, MT1G, ENO1, SSNA1, ACOT12, ERCC6, OR5A2, MSS51, CENPE, STAU1, TEC, SHROOM2, FYN, CYP4A11, RCHY1, ATP6V1B2, TRIM54, NPTN, REV3L, AXL, DRD4, HTR2B, MTHFS, APEX1, PIK3R1, CDKN1A, KIF5C, CLNS1A, HOXA2, SP100, TPTE2, GRSF1, DEPDC5, GRIK3, GGT7, DNAJC19, DPP4, RBM3, ATAT1, SLC2A12, CTSZ, AUP1, BEND2, GPAM, RELA, NLRC5, SCIN, ABL2, VPS4A, PLEKHF1, SSTR5, COQ2, PIN1, SOCS2, RBM22, MAPKAPK3, C3, AKAP13, PSMD5, IL18R1, SLC38A11, SLC1A7, HIPK1, GNB3, PCCB, ASH2L, PLA2G12B, UHMK1, SLC5A2, VEGFC, MAP2K1, IL17RD, OR2T5, SMUG1, TERB1, CRYAB, GPATCH2, MARK2, PTPRN2, DUOX2, GPX1, CHTF8, BDNF, SNX12, GRM4, KLF2, HSP90AB1, SEMA5B, SYP, EDAR, SLCO1B1, BCL2, VTI1A, IFIT1, RAB2B, SRSF6, OASL, FOXA2, RP9, GABRA1, PTPRN, SHC1, SYT13, DNAAF1, SYT14, HRH3, DDAH1, CASP3, SAV1, PPARGC1B, KIT, SRPRA, AQP1, MAP1A, GRB2, MBOAT1, POLR1D, GPR37L1, SMARCB1, CSPG4, ACVR1, RASGRF2, RAD9A, INTU, UGT2A1, SGF29, SAR1B, PPIAL4F, POLE, DNMT3A, STIP1, KRT17, CYP11B2, MMP11, ANK2, HJV, SNAI2, BCAS3, BCDIN3D, NR4A3, PSMD2, AP1G1, CDHR2, PEX3, KIF4A, COQ6, POSTN, E2F1, IL15, CLU, RTN4RL1, STIM1, FUT9, RPS6KB1, RAP1B, CNST, INSR, TRRAP, ACE, CLCNKB, SMAD4, GHRH, GPC6, HMOX1, PKP2, VPS33B, ABCA1, KRTAP7-1, FBXO3, SLC4A8, TLE5, SPRY1, SPATA25, ITGB1, GABRB1, CCDC39, KCNC4, DDX51, ATP6V1G3, NTRK3, TMEM9B, TK1, ADAM23, PSME2, TNIP2, PAX6, TUBB, ABCA4, PBLD, BAD, HTR2A, CXCL11, SLC27A2, RPLP2, TFAP2A, HLA-DQA2, FAM76A, ALX4, ITGAV, RAD1, IDH1, ACTC1, GAL3ST3, DUSP8, ATP6V0A1, CD28, PTPRF, C5AR1, GALR1, CLDN5, DHCR7, H2BC13, SEC13, IL7, AKT2, ITGB1BP1, MYC, KIF25, FKBP6, EGLN1, ELOVL1, PTPN11, BBS5, RAPGEF2, NOG, TMED9, PDPK1, GUCA1C, PRSS1, TBX2, SFR1, PSMC1, JAK2, RPS23, GUCY2D, COL2A1, ADAMTS12, ITPR3, HPSE, NISCH, TNFSF14, PCYT1B, MYH3, HES3, RAC1, ZP3, DBT, PRKACA, NLN, EPHB3, RGN, KRTAP1-1, GATAD2B, NOTCH1, MACROH2A1, MYO1C, FIS1, DACT1, ISLR, RABGEF1, SMOC2, MYH10, HMGA1, PUDP, PNPT1, CDH13, CAT, EDN1, NEK8, ISG15, NDUFV3, SYNJ2BP, TOR1A, NPSR1, SLC8A3, PIK3CB, ITGA8, EIF2AK3, PRKCE, RFC5, CAV1, STX5, ZC3H11A, UPP2, AFF3, MRPL34, CCL21, FOXN4, EIF2B1, NUP107, KMO, NR4A1, HOXA7, POU4F3, TSPOAP1, CEBPB, GNG3, MYL6, BCL2L1, RPL12, MAP2K2, GNB2, SERPINA10, PSMD6, FKBP1A, MUC12, SERPINB8, SOX8, HIF1AN, THEM4, MIB1, PDE8B, ATXN3, NUP210, ACER1, ATP1A3, INPP5K, RBM4, ACTN2, PKMYT1, CYP24A1, SPICE1, MRPS27, STXBP3, UBASH3B, AACS, FHIT, TAF6, YBX1, LARGE1, IL27, TLR2, VIL1, ADIPOR2, IL11, IKZF3, AURKA, E2F3, TSR1, ERBB2, TRIM26, ALB, HARS2, CCN1, PAIP1, RHBDL2, SERPINA5, GCK, CTSC, HNRNPA2B1, CHST11, DNAJC5, SS18L1, PDHA1, ADCY1, HIF1A, SUPT16H, AFG3L2, AP3B1, ACTN1, SH2B1, WNT4, SUMF1, SPRED2, IL5, KAT2B, ATP8A2, CD44, SEMA3E, GATA4, INS, SLIT1, ITGAL, FGFR3, DNAJB6, RORA, TSR2, HDAC6, RECK, ADCY2, RXFP2, CDC42BPA, PROM2, PAFAH1B1, SLC30A3, MYPOP, TRPC1, ZC3H8, CITED2, ZWINT, PKHD1, IL18, LPCAT2, CALCRL, SLC8A1, LONP2, TTC9B, MAPK7, CARD9, ATP5MC1, PCYT1A, DNAAF4, INMT, ARL2, GPT, CHKA, SDF2L1, E2F2, EMP2, SEMA4G, ID1, RAD51C, DNAI1, CRIP1, IL2, SEC24C, HIVEP1, EIF3D, SACK1H, NOS3, LARP1B, CACNA2D1, DUOXA1, UGT1A3, DHRS4, ITCH, PSMB8, ERLIN1, RFNG, AGTR2, CALML3, ZKSCAN3, ADAMTS2, SIRT7, IGFBP5, LAMTOR1, PRKG2, TNFAIP3, NUS1, KMT2E, UBE2V1, PSME1, ERCC1, RBM26, LEO1, NTSR1, KLF10, GRIN2D, CR1, DHODH, ARHGAP39, NCBP1, SLC26A8, RDX, SYT17, SNAP25, KPTN, MEF2A, RC3H2, TBC1D8, DLG1, VCAM1, SLC41A1, JAG2, ELANE, TGFB2, NMB, PPP2R1A, SLC39A4, CSK, PSMD3, FGD2, SPART, NFKB1, SDR16C5, MED23, CUBN, LAMP1, CPNE6, SMPDL3B, SLC26A5, SLX1A, CHUK, AP1S2, BCAR3, IL23R, HNRNPC, SLC38A8, HMGCR, OTX1, F2R, NDST3, HCN4, SNCA, HTR3E, ABL1, SALL4, DCLK1, MAP3K7, PTTG2, CALM3, CCR7, NCOR1, RASGRP1, HOXC11, RIPK2, ALK, RGS19, SOD1, PNO1, MAOB, SPP1, POLR2K, ZDHHC13, NF1, CLASP2, BRSK2, NDUFV1, RAB23, AZGP1, LAMTOR5, ACTL6A, LACRT, HDAC7, GSK3B, SOCS5, BMP7, PLA2G4A, MC2R, DHPS, ABCC9, PRKCG, CHRNB2, AKAP1, GUCA2B, FABP4, CSTA, RCC1, GBP2, SLC12A9, ADCY3, CXCL5, DAB2IP, OR1C1, WNT8B, SPIN1, COL8A1, AIDA, DDB1, IGF1, GPRASP3, TNK2, RPAP2, NOD2, BUB1B, TPM1, MAD2L2, SLITRK1, MRPL58, FMN1, CSGALNACT1, MRPS33, PAK3, SLC26A3, RTN4R, PPP3R1, GSX2, VEGFD, FPGS, UCK2, TMBIM6, CXCL6, KLK6, ANO6, PSMD9, DEFB110, GCH1, JAGN1, RPL29, PSMC4, DHX37, PRKAA2, CHD5, HADH, SASH1, KIF26A, CEP290, MOG, MYO5A, SYCE3, PELI1, CCS, APP, SNAPC3, SULF2, JAK3, NR1H2, TMED7, E2F8, SIRT4, HEXA, CD180, PTK2B, DOP1B, CARTPT, SLITRK6, STRBP, HHEX, FSTL4, EIF5B, CD1D, ARFRP1, DNAI2, AGPAT1, ACSS1, SMAD7, PRDM6, SFRP1, NRG4, WNT11, PRKAR1B, TERF1, PNPLA4, LILRB2, MICAL3, URI1, WASHC1, UBC, SEC63, IFNA10, SLC12A3, TMX3, DAP, PYDC2, ATP8B1, A1BG, HSPA2, EGLN2, AIF1, ARHGEF10, DDX39B, H3C13, CCL23, NCKAP1, POLR2C, FGFR1, YES1, MRC1, KPNA1, UQCR10, PLA2G2F, PRKACB, H2BC17, ATP6V1H, ZNF564, ACOX1, TFF1, H4C12, RNF139, TIMP2, VIM, ADCY5, SLC4A10, STAP1, HLA-DRB4, ARL6, ATP5MGL, TLR9, EHHADH, KCNJ2, ITPKC, FZD2, FTCD, HBEGF, GART, NFKBIA, MBNL3, IAPP, HADHB, CD200R1, IKBKG, PLN, IL31RA, SEMA4D, GBX2, PHF2, HDGFL3, SLC7A13, SPAST, PEX10, PLBD1, HDAC1, IFT20, PSMC6, FRG1, PSMA3, EPB41L5, AHI1, RDH10, CYP26B1, SLC23A2, CNIH2, SLC18A2, BRDT, MAF, TULP1, CDC42EP5, PLA2G1B, PHIP, MRPS12, NOS1AP, MLC1, RAD51D, AKAP10, TBC1D20, CPNE2, PLEKHA1, GSPT2, CHRNA3, TRIB3, RAB3GAP2, JPH2, LRRC17, SIX1, CAP1, ITGB3, HPRT1, BORA, GDF9, SORD, ATP6AP2, AQP3, ADAMTSL2, EIF5A2, KISS1R, FOLR3, RNASE7, NDN, NDST1, FGF18, RAPGEF3, STX1A, SH2D3A, MTA1, CTSH, CASP8AP2, TMOD4, NR2E1, LGALS9, RASA1, ADD2, CNOT7, VAX1, CNOT9, RP2, BIRC2, AGO3, TCP1, LPA, SGO1, LRFN3, ZNF830, CARD11, IL1B, KRCC1, RFX3, SIRT6, MECR, KMT2C, DNAJC3, PTPN2, HIPK3, HLA-B, SNRNP70, PIK3R4, ADAMTS7, DCSTAMP, BEX3, F10, SMARCC2, MMP1, LHB, SEMA6B, AXIN1, ANGPTL3, SLC6A12, ST8SIA3, NSD3, HDAC8, HACE1, GIPC1, PNPLA3, CCL11, AMER1, ANGEL2, FRS2, DNAJA3, SLIT2, PCNA, CBX3, TAF8, HRH2, BFAR, CDC16, PISD, LILRB3, CCNA2, BRCC3, AEBP2, SETX, ACVRL1, PSMA4, TSEN34, NBR1, STXBP1, STAT5B, ADRA1B, IFNG, MRPL15, GATA1, ARPC1A, EREG, ABLIM1, PSMD14, RPS27A, HRG, COPA, FHL1, MFN2, SCN5A, MMP9, ARHGEF7, QTRT1, VIRMA, TCF4, FMR1, CALR, HNRNPD, DLX5, OLFM3, PTPRC, MVB12A, CTNNA2, COL24A1, BLOC1S2, AHR, RP1L1, RAP1A, SOX4, NUP98, CDO1, KIF3B, ANAPC2, EXTL3, PRC1, GCLM, C4A, NEFL, TRIM16, FGF2, EPHA2, CLEC1A, CBR1, TRIM71, TMEM102, WNT5A, VCPIP1, GOLPH3, PRNP, GABRA5, CREB3L3, NDUFAB1, TGM1, PRODH, IRS1, TFR2, HSD11B2, MYO1H, TSPAN15, ANXA1, FMOD, PAPSS2, STX7, CNTN1, CCNB1, C1QB, DHX15, SLC7A14, NTHL1, DSCAML1, CD86, CANX, IFNA2, ANXA6, ANXA4, TTYH1, NGEF, AHNAK, TAF7, BLM, UBB, ENSA, RSPO4, CACNB1, RBBP7, CLSTN3, IL36G, POLR2F, CACNA2D2, LDB1, RXRA, DEFA3, TPH1, KIF21B, PRKACG, CYP4V2, SEMA3D, PSMG2, CD46, PLXNB2, BMF, KAT5, TRIM27, GRIN1, AURKC, HSPA8, ADH7, MTRFR, CDK6, DUSP21, TDRD9, PTGER4, CNP, IL2RA, CXCL12, RAB20, NCOR2, AGL, ATM, SLC27A5, C9, NOX1, NUDT12, ATR, SPTBN2, NDUFA3, TOR1AIP1, AQP4, ROMO1, ASNS, RPL18A, CARMIL2, SYT1, TRIM37, G3BP2, NDUFB8, HLA-A, ADRB1, COL4A4, TERF2, P2RX4, CD3G, AKR1C3, EDN2, S1PR1, RHOA, CD80, WDPCP, UBQLN2, IRAK4, HLA-DPB1, ZW10, KCNJ16, PPP3CC, TADA3, GGT6, CPA3, SMO, CDC73, EDN3, ISL1, CDC123, IDH2, LTA, GDF5, SOHLH2, CREB1, MAP3K20, RPS6KA3, DYRK3, NRXN1, UTP20, ADCY8, TBC1D4, VWA2, FBXW7, PLEKHA3, STK3, IL17RC, CDK5, SLC1A3, FGF19, GNG13, HSPA1B, RELN, TSC1, EIF4A3, DEFA1B, PTEN, ECRG4, CACUL1, CDKN2C, UQCC3, VPS18, ITK, TRAIP, BDH1, UGP2, DKC1, PPT2, PKD1, SMARCA5, GBA1, CYP27B1, DBX1, GALNT6, RS1, F2RL1, RRP8, MCM4, PSMB7, SUFU, CD36, TYW1, SIRT1, SLC19A1, GSPT1, LAMP2, S100A4, OR6B3, KDR, PIK3R5, EXO1, BUB1, RXRG, NTRK1, MAPK14, TRIB1, NOTCH4, TBC1D1, EIF4G1, SBF2, GALNS, ITGA2, CD27, SOX17, ITGB4, TLR3, PKD2, CCL3, RPL36A, SACK1D, NPFF, VCPKMT, GAL3ST1, LDHC, MRPL33, SYN1, CLCN1, MADCAM1, ESR1, GATA6, GLRX2, LMO4, LBP, SLC9A1, CLTB, SSTR4, DLL4, ATF5, CACNA1E, PDE1A, HR, CCL2, GMPS, WNT5B, PELO, BCL2L10, OR7A10, STX4, PIP4K2C, PPP2R5C, TAB1, NPC1L1, SLC11A1, LRRK2, SVIP, NPS, NCSTN, CEP295, TSPY3, ADRB2, MICAL1, HLA-DMB, KCND1, CRIPTO, CTSV, GPC1, ILK, NDUFA8, GNB5, DDX4, IL25, AR, KLF4, GSTO2, SNX25, APTX, GHRL, INTS4, AFF2, IL6, H3C3, AASDHPPT
Column: pone.0200003.s006.txt--PGM1

Genes (1952): CNGB1, POM121, ATP5MG, DRD1, XPO5, JUN, SMC4, NPHS1, OR6B2, UBN1, FGF10, GALNT16, FLT1, OR5P3, OCLN, RPS19BP1, SHANK3, IGL, DRD4, GRIN1, HOXB5, RAB13, TGFB3, FEZF2, PCNA, AMPD1, CALB2, ACTC1, VCPKMT, HNRNPK, OPRD1, C1QL1, CLCN3, VPS26B, SEMA3D, RRAGA, PRNP, AKAP6, LIAS, GDE1, EXD2, NDUFB2, ORM2, CYP3A43, CKAP2, GABRA2, DEFB134, TRPC4, DAG1, SKOR1, UBQLN1, LDB1, ALDH3B1, MAPK8, CA13, BCL3, ABI2, TAC1, HBEGF, AIFM1, UBA52, SOX9, MUC15, SNUPN, XYLB, GOSR2, LAMTOR2, CLDN10, POU1F1, WTIP, MYOG, NR2E3, PTPN11, CASP3, CDH1, PCSK9, TAS2R3, AZGP1, ITPR2, ERCC6, APOBEC3D, ABHD4, CBLN1, LRP1, FER, CDS1, USP33, CCKAR, SCN2A, P3H2, S100A12, PTAFR, HLX, PSMD7, HPGDS, FLCN, DLGAP5, COL9A1, SOX10, COL17A1, LHX1, SLC26A4, NDUFAF7, CADM1, CASK, CNGA4, SLC6A5, EGLN1, ADAM15, WAC, F8, NDUFS1, TADA3, DYDC2, ALOX15, GSTP1, CIMAP2, EHD3, SSR1, DUSP5, MYO6, RPL21, DHRS2, SRI, MCM8, PLA2G4F, HNRNPM, ESR2, BRPF1, NASP, WNT6, CEBPE, TNFRSF12A, CYP4F2, LCMT1, UQCRB, USP16, PSMB6, CCBE1, FECH, SLITRK1, SRGAP1, REPS2, NR4A2, ACSS2, PRDM1, PRKAA1, CHD5, SPARC, H2BC21, PTX3, CAPRIN2, SSR4, TGFBRAP1, SLC5A3, TBC1D5, BRCA2, JOSD2, NOP56, NAA10, RARA, DEFA1B, SKP2, IRF7, UCP2, PLG, FCGR1A, RPL28, SIX1, FUT1, PIM1, RAD54L, CEPT1, WWP2, PDZK1, HMGA2, SHROOM2, ARAF, PIK3R6, PSMA7, HRK, HSPA8, H3-3B, VWC2L, NRARP, ASPH, NRAS, PTTG2, CACNA1F, CTTN, CCR2, SIX2, GPX1, FOXA3, IL4, ATP2A2, PPP1R14A, NPR2, SIK1, COX4I1, KAT2A, LAMA3, SAP30, MTHFR, STOM, ZNF706, GABBR2, SYCP1, ABCC10, ALDH1A2, DUSP21, GSK3B, C6orf15, PXDN, GGA3, HOXD9, VEGFD, CNR2, ST6GALNAC4, HSPA6, USH1C, YES1, TULP1, SRPK1, TNFSF11, NDUFB9, RNF8, MRPS5, P2RX5, PSEN1, AVPR1A, CRH, MYH2, F2RL1, SYT7, SPI1, GRIK5, GRAP2, CACNA1I, KLC1, TNFRSF14, COL1A2, PTK7, HLA-DQA1, FLT3, PAX6, ADRB2, S100A11, HLA-F, STMN2, FZD1, AMBRA1, HTR1A, USP32, ANK2, MATN2, CASP8, AKR1C8, RPRD1A, PPP2CA, IFT88, ATG101, POLR2D, CHMP2A, MEGF8, MMP2, SERPINE3, EXOC5, PLK1, STX17, LRRC24, USO1, U2AF2, ATP6V1C2, GGT7, PDGFRA, SETD1B, BNC2, SYT9, CHRM1, CACNG2, PSME1, MAPK12, MLH1, VNN2, ACIN1, USP6, CDK19, RRM2, SRCAP, GNG3, ACAA2, RAB23, RREB1, RAP1A, HTT, PTEN, UBE2A, HRC, BMP10, OPRM1, UGT2B4, DTX1, CACNA2D1, ADCY3, FBXW7, COL6A1, FKBP4, PTK2B, SEC31A, AGL, GPX4, HTR3B, CASP9, NAA15, HYDIN, SKA1, OR52K2, JAG1, ARID3B, RAPGEF1, MAPK3, IDO2, CCL3L3, BIRC7, SLC12A1, SCNN1A, ENPP1, GNB2, MEAF6, MAGED1, PLXNB3, TOMM20L, SRR, PDE11A, ADNP, MUCL3, ATP6V0A2, TTLL5, DAB2IP, NLK, KLF9, TEK, GREM1, EDN1, SNAP25, ATP13A3, LDHA, ITGA6, MTPN, SERP1, CRY2, PSMB9, FLNA, DCHS1, AKAP13, RHCG, BMX, CFD, TRAF4, TNKS, MTOR, SNX2, AGT, TRIM8, MFF, TAF8, RTN4R, ERN2, TMEM67, H2AC1, NR1H4, MRGPRE, ACTN4, LXN, LMO1, C1QTNF2, PSMD4, SAT2, DCTN5, WEE2, PSMB8, MTMR4, SLA2, LIG1, KANSL1, HNRNPC, CD63, SMAD5, SERPINC1, GBA3, YTHDC2, TP53AIP1, LFNG, PF4, NLRP12, INSM1, ZEB2, VAV1, CSNK2A1, PLET1, GABRA3, TCTN1, SLC39A12, GLUD1, CHI3L1, PSMB7, IPO4, RAF1, PALS1, PIK3R1, HDDC3, SNAI1, SENP2, CLCN5, GOLGB1, C3AR1, F3, FOXL2, PRPH2, PIKFYVE, STX1A, SLC22A2, ATP6V0D1, LRRTM1, MAP9, MME, RELA, FBXO4, SLC9A2, LRRC10, KRT20, GABRQ, LYST, SYBU, CTNND2, OLFM2, CTLA4, EMX1, SHH, GLS2, SYP, NUP93, AK5, RARS1, IL12B, YBX3, RPS5, FUT9, ATG7, SLC30A8, BECN1, CHEK1, KCNJ11, CLEC4A, BSX, MECP2, ZFPM1, MACROH2A1, TBCE, HOXA11, BAIAP2L2, CDKL5, CCL1, PLA2G2A, SPTLC1, ADAM8, INHBB, MAP2K6, SLC16A12, CCR5, HRAS, FLOT2, ABR, UGP2, EOGT, MBOAT7, NFATC4, HLA-DPA1, HCN3, POLR2A, PKD1L1, POLR2K, LOC102724197, GNB1L, STAT6, PRKACA, MAPK14, APC2, TESPA1, SNAI2, MICU2, AZI2, PRSS37, IRAK1, WNK3, PSRC1, SERINC3, VPS13C, CDYL, SPATA31A7, PFN1, TBC1D3C, CEP135, WDR45B, SLC44A2, ACAD11, APOC2, BCL9, BRCA1, GAS6, CSNK1A1, EHMT1, CHUK, FDXACB1, COL4A3, SERPINA1, MRPL43, JAG2, GUCA1A, ATP6V0C, KLF13, NAA50, NRIP1, CDC7, HEY2, SNX4, SMC6, RAD1, RPL7A, NR2F1, RNF166, LGALS1, PRKCZ, ZIC3, ENC1, PRKCE, IL37, HSPB8, RAB11A, MCPH1, DAB2, PINK1, TRAIP, LDLRAP1, TRAPPC2L, GBP3, LOX, G6PC1, SRPX2, RBP4, LTB4R2, TGFBR2, CHL1, EXOSC3, AVP, MYO7A, DEFB112, CREB3L4, ASB3, FUT8, OCSTAMP, ACSM3, SOCS3, PIK3R5, HGF, SELL, P2RX7, RAPGEF3, TFDP2, KCNA1, CFHR1, SORBS1, SYCN, CUL4A, APOL3, ANGPT1, SELENOT, NLRC5, TNFSF14, YWHAE, MYC, CNTNAP1, CEP104, TTC28, CLEC4E, ADD3, HOXA2, BATF3, USF2, ARC, BAIAP3, CALM1, RALB, IL1R1, OR13C5, EREG, POLK, CACNA1D, FGF18, PDGFRB, ANP32B, PTCD2, LGALS12, ITGA11, MAT1A, AMBP, PLSCR1, BRK1, GALNT3, IL36R, TBC1D12, CYP1A1, ETF1, ERH, CARD9, PSMB10, PFDN6, STK11, DDX20, TMPRSS15, GZMA, GAB2, MED1, TNF, EGR2, KIF11, ADIPOQ, LAT2, CHST7, CSNK1E, MIOS, CD6, FES, ARF1, FN1, H3C3, CH25H, SLC15A2, PPP1R37, RPS27A, PHYH, HMGA1, SSC4D, RGS14, MYCN, HOXA7, GGT6, C20orf173, PGM1, APOD, KLHL20, TULP3, THBD, TGFB1, NR1H3, VAX1, EGF, VPS54, FLRT1, SH3PXD2B, HOXA5, IL23R, PLA2G6, NOS3, TRIM9, MGST2, UBE2D1, ADORA1, SPIRE1, NCAPH, ANAPC11, TENM4, DTD2, CRK, CD47, PSMD10, NF1, CLASP2, YAP1, GNAQ, PSMC3, IRX2, SNX16, GAPDH, BCL11A, CAVIN2, ABCB6, NPPC, RAPGEF2, GRID1, ELP4, AIFM3, BECN2, SLC18A2, MKKS, DYNLT1, PRKAR2A, SRD5A1, CD79B, PAK4, HTR1B, TRRAP, MAPK7, BPNT2, COL3A1, TLL1, SEMA3F, PLEKHF1, G0S2, ST8SIA2, PDE3A, AKT1S1, ARHGEF17, CAT, ATF3, CHTF8, TIAM2, KLRF2, TNNI1, CPLX3, MAP1B, UROC1, BMP6, MBP, PKN2, OVOL2, PDE3B, IGF2R, PRKACB, MYH14, RNF222, POU2F2, IQSEC2, OMD, INSR, NEDD4, PLS1, GHR, XRCC2, DTNBP1, SRF, ABCD2, H2BC12, NFIB, ACVR1, PPARA, ATP1A4, IKBKG, NEK1, BAK1, NDUFA13, RBBP4, SRCIN1, MCM4, DDX39B, ATP1B3, ACVR1C, RALA, NME3, NLRC4, ISCU, YOD1, AGER, SEMA5A, CBL, MEF2C, TEX38, USF3, FHIT, SLC10A1, SLC17A8, COL2A1, PKP2, KIF3B, BTG2, TRIM40, NAA20, PRDX3, OR7A17, DPPA2, SLC35D3, FAM76B, RPS16, PHOX2A, PI4KB, LAMA2, NUDT21, ADORA2B, PAX1, WBP11, COX7C, FGR, TSPAN9, GNB3, DCT, KAT6A, FZD8, THTPA, UQCRHL, KBTBD8, HAND1, EPHA2, SLC22A12, CDK5RAP3, RIC8A, H4C1, HSP90AA1, LSAMP, ATP5F1D, IGF2, ANXA6, SIPA1L1, BID, VANGL2, MMS22L, PSMC5, CCL21, IFNE, GAREM1, PHYHIP, KCNJ12, RPS14, SCAP, CREB1, BMP4, MAPK9, RC3H2, SNX25, PAK5, KRT19, PXN, CARM1, RPS18, PAH, CCNA2, GART, DPAGT1, HIBADH, WNT9A, MVK, PITPNM3, MOAP1, TOP2A, RIPK1, B3GNT3, PTGS1, HYAL1, ADAM32, ESR1, RGS9BP, PPIF, GTSE1, COQ3, DPP4, CEP41, UBE3A, CDKN2C, GHRH, PHPT1, DES, SOD1, PPARGC1A, PPP1R10, ANAPC4, NCOR1, UQCRQ, BARHL1, SIGIRR, USH2A, DNA2, CCL25, PTPRO, WFDC12, RAB14, CCL5, TRPM4, DNM1, EIF2AK2, PRPF8, KDELR1, PYGB, CDKN1C, ARHGEF19, KCTD13, SMPD2, FARP1, NKX2-1, TF, ZKSCAN3, ITGB6, CACNA1C, BPY2C, KCNE3, GPR68, FCER1G, FBXO31, FCGR2A, CADPS, GPC2, FLT4, ATIC, C1QTNF1, PDLIM7, PHLPP1, GHSR, ITPR1, ECRG4, KRTAP9-8, KDR, SMURF1, ERBB2, RPL31, PARP1, COX14, KCNK1, CCNC, CLCN1, TNC, RARB, CD3D, CILK1, HDAC11, PRKN, GRIN3A, SDHB, STUB1, S100B, AGTR1, HSPB6, IGFBP5, HAUS4, ST3GAL1, SLIT2, F2R, RPS6KA6, AHCY, ERN1, PEX7, PTPRJ, UGGT2, CEBPB, CACNB2, EIF4ENIF1, TCF4, RPS26, JPH3, SLC8A3, ARX, DKK3, HHEX, TLR4, DDX54, ATP5IF1, FOXP1, OAS2, DHPS, MRPS2, FXR1, RPL32, HTR5A, GSK3A, AXIN1, DNAJA2, OSBPL8, ISG20, FOS, COL1A1, ADRA2B, GNAS, PDCD7, HKDC1, CCN6, SCFD1, CHERP, CHRDL1, RAB8B, NUP35, WNT3A, TLR7, PLCG1, H3-3A, RAB15, CHRNA3, ALOX5AP, ZCCHC18, BCL2, MYL4, SACK1C, ST6GAL2, ARTN, RNASEL, AGTR2, DKK1, CNOT10, CHST4, ANXA2, PIK3CG, SFTPC, RABGAP1L, SPP1, CEP63, CAV3, PTPN5, PAX2, P2RY12, BAD, FGG, HDAC8, CALM2, LLGL2, ATL3, PLEKHG1, CHSY3, SLC5A11, TC2N, MUC7, ITGA2, TMOD1, DGUOK, NDE1, UPF1, ADRA1D, STAT5B, SULF1, CDK17, RASGEF1A, POU4F3, HPSE, GTF2H3, HSPA1B, SLC19A1, PAK3, MDH1, CD84, RTN4, PTPN3, CTR9, PDGFC, PBX1, NADK, ACOT8, FBXL5, SPTBN4, PRR5-ARHGAP8, TOMM5, SSTR4, MAP3K5, GSTZ1, SLC7A8, SIRT1, SLC9A8, SETMAR, GATAD2A, GTF2H2, ADCY5, FOLR2, POLB, MDM2, REN, EMD, WNT5A, PLD1, ACSS1, INTS11, EPO, FKBP1B, FGB, MAP4K2, ARID1A, MYPN, VSIR, PSMA4, PLD2, SORD, ORAI2, RUNX2, APOA5, SCRIB, SMAD7, DAGLB, MFN2, RPH3A, MAP2K2, LEP, MKS1, PABPC1, NUP88, DCXR, ADAM10, IFNA17, ANXA1, NPM1, E2F2, HOXC10, CDCA8, SCP2, SLC18A3, IARS1, ZNF35, CCNE2, ALB, CERS2, CMTM7, RORB, C3, PDE7A, DRD2, HSPA2, NOX4, BIRC5, HDAC3, PRMT3, RTP1, NFKB1, YWHAZ, PRPF18, UMPS, ADAMTS15, SCNN1B, YWHAH, ABL1, SPICE1, STAM, GRIA4, VEGFA, RPLP1, CNBP, MAP3K7, DMTN, VIL1, DCP2, MT1M, ATP5MC1, DNAAF1, ATOH1, POLQ, MAST1, ATP6V0E2, FRMD6, PYCARD, INO80E, RAB36, TIMM9, LRRK1, SUSD4, STXBP1, EIF4EBP2, ISL1, STX2, MAGEA2B, DDIT4, BMPR2, NPY2R, PLCD4, MITF, ANXA9, OXTR, CXCR2, ANO7, ADAM17, ALOX15B, FGF9, TCAP, XCL1, LPCAT4, DNASE1, ADAMTS12, IRS1, CYP3A4, ACTN1, TIAM1, ACADM, GLB1, STRBP, BAHCC1, FOXA2, DET1, CA2, ZAP70, POLR2E, APOC3, ACVR1B, GJA5, CDC14A, LIMS3, GABRB2, THY1, GFUS, MAPRE3, PDE4B, PSMB1, BASP1, NPHP4, MIGA2, KRT5, CPT1C, ACP5, KRT37, TAF9B, FIGNL2, OTOP1, PYDC1, PDE2A, PKDCC, ACACA, SNX3, CSNK1D, NDUFA11, TONSL, RPLP0, EMX2, LGALS9, GNAT1, GPAM, AP1G1, SUPT5H, CASP4, PDGFA, SLC25A33, MRPL55, CALR, TFPI, SNCA, ERC1, DSE, CSK, PPP2R5B, SKAP2, APBB2, SLC17A6, TWF2, DVL1, AKAP5, APOE, VAPB, CLCN4, CTSH, AGO4, ETFBKMT, CD247, IFNG, NODAL, RHOBTB3, SRC, TDRD5, COQ9, VTN, FLAD1, LILRB1, CDH5, E2F7, PRKAG2, ADA, IFT122, PDK2, DNAH5, ATP2B4, FCER1A, TBC1D14, GLI1, CDON, MYORG, MAPK1, KCNC2, FAIM2, GPR65, RLN2, ANKRD1, LGSN, LYPLA2, SLC25A19, CDH2, MAVS, RHO, NKX2-2, PGR, BRSK1, VPS4B, HNRNPD, IP6K1, TSG101, ZNF580, MELTF, GMPS, PSMB5, CUL1, ZFP36, GPC4, ZFYVE28, CHST5, KLHL3, CTPS2, FBF1, NLGN1, KRT8, VAMP2, SENP1, RAB35, FOXB1, PIGK, GDF7, DNASE2, RAB3GAP1, PAK2, XPR1, THRA, MAP1LC3B2, IGLL1, CRIPT, LIF, DYNC1I1, MCU, MAT2A, RPL26, NCKAP1L, HMGB1, IFNK, DYRK2, DMPK, RBP3, MED14, SUN1, NOS1AP, VSTM2L, CCDC47, GRPEL2, XRCC5, MLPH, KLHL9, PLCD1, EFNA3, MRPL51, GNRH1, CYB5R3, CORO2A, LRFN3, USB1, STRN, HPRT1, IL3RA, CPEB4, UCKL1, ACTN3, SOCS1, AP2A2, LHX8, U2AF1, SLX4, AP1G2, MORC3, RDH5, ADRA2C, FOXO4, ZRANB2, OR1Q1, FBLN1, VILL, AKT2, AP3S1, PTGER4, PTH1R, PLCB1, SMARCA4, RAET1G, MYH9, PPP1R3C, ABHD2, FSHB, ATP8B1, GSPT2, MEIS1, CASP5, BST2, PTPRA, CTSS, GFI1, ADAM9, CMTM3, ELAC1, BAX, POLR2B, SNAPC4, TLR3, CACNA2D3, MTNR1B, SLC11A1, PAWR, PSMC6, CNTN1, KLHL17, BMP7, PTCH1, IDH3A, TRIM54, ELOVL5, EPOR, F2, KCNIP3, CCNK, ANKRD11, IL10, RPF1, AURKA, JAK2, ARL3, ACE2, PLA2R1, S100A13, TSC1, INPPL1, VCL, HNRNPH1, CDC45, KRT13, ATP2B2, GNG12, CFTR, TIRAP, KCNMB4, PTPN2, ARHGEF2, OSM, IL20RB, BRS3, PIK3R3, ITGAV, CD81, ERLIN1, SULT1E1, SMARCB1, INSL3, GATA1, CCN1, ITIH4, RSPO1, ERO1B, FZD4, GGT5, H4C11, RPL10, ERO1A, ACTR3B, MED20, PPARG, RFWD3, VMA12, DLD, GPAT4, RNPC3, CHST15, IGF1, CLRN1, BUB3, GNG2, LUC7L2, SPRY2, UGT8, RPS3A, NABP2, TNFSF4, IRAK2, CXCL10, AGAP6, H3C6, CDC14B, PPIE, MSN, ARHGEF11, SGMS2, KLC3, BAZ2A, PEPD, LCE3A, ADARB1, CYP4F12, GLT8D1, XBP1, GSN, MYD88, GYS2, RPL13, SUPT6H, SLC16A7, MBD1, RAB4A, F12, WNT7B, FGFR3, GLG1, SH2D1B, GLS, CCRL2, H4C15, MID2, ACTR3, CD36, CEP95, PRKACG, H3C10, RNF41, KLHDC8A, DACH1, HTR2A, COA6, ARHGAP28, TAOK3, HBB, MAPKAPK3, FUZ, HAO1, ZP3, GDF11, CPS1, IRF1, MYO1E, GPC3, CTNS, GHRL, C1orf210, HYAL2, TNNI3K, SEMG2, OR52J3, TNFRSF11A, EDEM3, TMEM178A, NOBOX, MAGOH, CDH3, TFRC, TOLLIP, ALAS2, CTNNA1, TP53TG5, PDE1B, C4B, ZZZ3, POLD4, CORO1A, HDAC2, CDKN2A, POR, SCGB1A1, NLGN3, RIMBP2, SERPINA10, IFNA21, CYLD, GREM2, EIF2AK3, NFKBIB, SLC39A8, TSHB, CYP21A2, CLTC, TAF1C, JUNB, CXCR3, IGHMBP2, ANG, IST1, TERB1, ABLIM3, ADCY1, ALDH1A3, TXNDC8, COX6B1, CARD11, NBR1, LTBP4, KLHL32, SYT1, RAB27B, PPP2R3B, AMT, SLC25A42, FBXW11, NRXN1, GPER1, CDC50A, GRIP1, OPRPN, NBN, SLC7A1, SHISA5, GCGR, PGLYRP4, GRIK3, DYSF, KCNG1, SEPSECS, ZGLP1, POLR2G, PNPLA3, LPAR1, PRKCQ, MAD2L2, DCN, NTSR1, GOPC, TSPYL5, CARMIL1, PRDM6, TAP1, ARL2, SCIN, C2CD4B, HLA-DPB1, ARPP19, ISG15, PLPP3, TBX19, POLR2I, SKI, HOXC9, EPB41L3, PLEK, SEC24C, HPX, MARK1, PDYN, C1QL4, KIF12, NME5, CEBPA, PLS3, TRIAP1, SMAD3, DDX49, NRG1, PHC1, GCK, RPS3, CCNB1, OPA1, ELOC, SMARCC1, SLC27A1, HTRA2, ADGRB2, CETN2, PTPN6, UTP4, NRXN2, GOLPH3, GIPC1, ITM2B, APOB, RET, ATP2A3, NCAPG, SELENOW, ATG4D, CAMK2D, IL12A, RYR2, NEFL, SLC2A7, ARRB2, PTPN7, SDHAF2, NFKB2, ZNF433, RARG, WNT11, CD19, CREB3L3, CRADD, IL15, UBE2E1, SELENON, HMGCR, DHFR, ANGPT2, HERPUD1, EIF3J, TP53INP1, SEC24A, FMNL1, RDH11, IFNA5, NXT1, FXN, ASIC4, GNA15, UNC13A, CACNA1G, SOX7, MERTK, LAMTOR3, IFNL3, PBLD, APBA1, ATP6V1H, CHMP1B, CPE, GALNS, KL, SFRP1, UBC, EED, CD5, NDUFS6, CDC42EP2, HES1, CYP2R1, NME2, PDXP, FOXP3, CHFR, SRP54, KRTAP19-7, NUP85, NUP133, PNOC, ABCF1, RPS17, OPTN, VWC2, GCSH, OR8H3, ACACB, PTGS2, TNFAIP3, CCNT1, ITGB1, CXCL3, TRPV2, PIK3CB, PIK3CA, ABCC8, PSMD14, CD86, IFNB1, MTRF1L, IDUA, GGTLC1, GBX2, PICALM, APOA1, CNOT3, FGFR1, HTR4, BIRC2, H2BC11, NOD2, OGDH, INHBA, HECTD4, NEUROD1, PALM, MRPL1, TBXT, ACOT12, SLC24A2, SMARCC2, PCF11, COL5A3, NRCAM, CPSF3, SMAD4, SCUBE2, NPY5R, INO80, RETSAT, DCTN2, FBXO22, LRRC66, RIPK2, TEX12, DYNLL1, CFAP74, HLA-C, TCP1, MPP2, WDR5, EPB42, CYP27C1, SSBP1, TYMS, RIDA, WNT2, NEDD4L, CSF3, PNLIPRP1, CHRNA1, C2CD3, KIF5B, RACGAP1, BAG1, ANK3, LRG1, MX1, KITLG, CNOT11, MAFG, KIF13A, BMERB1, CCL28, TRIL, PKM, PLN, CLU, UPF3B, PAFAH1B3, INO80B, PIK3R2, ALG6, DNAJC16, ATP6V1G2, PAQR9, ARSG, HIF1A, ADCY9, TGFB2, HEXB, DCAF11, PSMD8, SPINK1, APC, MED17, LMX1B, RHOA, ARHGAP4, NME1, PPP3CA, RHOJ, BBS5, SIRT6, ITGB3, ABCA4, NOTCH1, HDAC5, FGF16, SLC5A7, TIMP4, TBX18, NMRAL1, HABP4, MYO1A, MYSM1, PPP2R1A, OXCT1, TYW3, CXCL14, SFRP2, KLRC4-KLRK1, CRYBA1, PLA2G4A, PKIG, TRPV4, TRAF6, WT1, DNAJC5, CSNK2A2, GAL3ST4, MSX1, ATP6AP1, CLDN8, PSMD1, TIAL1, RPL10A, PSMF1, GRK4, SCT, PRKAR1A, CDC42, AURKC, OR8A1, CALM3, ARID3A, RPA2, AOPEP, PSMB3, UBE2N, H2BC1, CHRNB3, BTRC, NPM2, NPNT, FXYD3, GNG5, APP, MYH13, NOD1, NTNG1, RIOK3, LTBP1, RGS17, C5AR1, PRRX1, MYO5B, LDLR, FAM13B, CD24, NGDN, HIF1AN, HPDL, GSTT1, ATP6V1E1, MAP3K8, EIF2AK1, RNF38, VAMP7, MAPK15, FGF14, CAMK2G, CDO1, RAB26, INPP5A, NLRC3, AKR1C3, PCID2, NXF2, PQBP1, SLC20A2, RPL5, PSMA5, PAX5, LAMC1, SGCB, PSMD11, RPL8, CLIC4, EPX, FMO3, UGCG, TEC, RPL34, TSPO, HLA-DQB1, HLA-DRB3, OPHN1, CTNNA2, SLC32A1, BCL6, H2AC12, OR10V1, STEAP2, VPREB3, SPPL2C, LLGL1, KCNG4, IL6, SPATA13, STOML2, MAG, DHRS7, CXCL11, ATP5PF, SPINK5
Column: pone.0200003.s006.txt--GPI

Paper: PMC6049916 (part 18 of 145)
